Paper: PMC3507755
Gene lists read by software from the paper's tables and supplementary files (Rummagene). Names were converted to human gene symbols, whatever the organism studied; row order is not kept.

Column: 1472-6750-12-61.nxml--Neuronal_markers
Caption: A **1**  Primer sequences used for qRT-PCR analysis of neuronal maker proteinsNSETuj1NF68MAP2GFAPGAPDH
Genes (5): GFAP NEFL GAPDH MAP2 ENO2
